Paper: PMC7224180
Gene lists read by software from the paper's tables and supplementary files (Rummagene). Names were converted to human gene symbols, whatever the organism studied; row order is not kept.

Column: 41419_2020_2507_MOESM3_ESM.xlsx-SIvsSN-Unnamed_4
Caption: table of differentially expressed protein statistics of proteomics
Genes (265): TRMT2A, BRAP, ARPC5L, SET, MIOS, POLA2, CALU, NUP58, UBE2L3, MAGT1, TXNDC12, DDOST, RFC1, PSME3IP1, PSMB5, RIC8A, POMP, ARHGDIA, GPKOW, KDM1A, KLHDC4, IFITM3, PLAUR, MORF4L1, ARL8A, SF3B5, PAFAH1B1, PNO1, COX7A2L, EML2, DHFR, IL1RAP, MAP2K3, H2AZ2, CNPY2, SRSF5, MAIP1, HSF1, SNRPF, THADA, LSM2, MRPL50, TRMT1, ZC3H18, TMEM165, MTDH, TPP1, ARIH1, SYPL1, ITGAV, EDC3, TMEM97, PHLDA3, FDPS, NRBP1, RIMOC1, SNRNP40, SMARCE1, RPA2, RAP1A, QRICH1, DHX38, WDR46, PAWR, S100A4, DRG1, MIF, CDC37, INTS11, ALPI, CWC27, DAG1, EIF1, CTCF, NELFE, FHL3, NFYC, ZNF598, ECSIT, SH3PXD2A, NGDN, LONP2, TFIP11, NOP9, PSMF1, NUDCD2, ATG7, CYP51A1, TIMCC, SEC61G, SRRM1, FHL2, CNOT3, RIPOR1, YBX1, IRS2, SNAP29, SNAPIN, SMYD5, ATL2, URB2, TOP2A, MRPL21, ERLIN1, CDKAL1, CCDC137, TUBA1B, TRAPPC5, COPZ1, CDC42EP4, SRSF2, CZIB, MPI, CAV1, CYC1, CACYBP, COX6C, LY6K, RPS29, ATP6V1B2, ARHGAP21, CTTNBP2NL, CD9, TMX3, UPF3B, DDX52, MTERF3, UCK2, PLK1, PHF6, AGPAT1, PRDX5, NIPSNAP3A, NHERF1, RPL31, RPL26L1, HMGCS1, CHTF18, COG3, RETSAT, RPLP2, HSPA1L, NOP14, ANTXR1, KPNA3, PSMC1, CTH, TXNRD2, FAU, MT-ATP8, CPSF3, THOC5, HS3ST3B1, FKBP3, TYMS, CRIP1, SLC16A3, SLC1A5, ATP11C, C1orf122, CANT1, CHRAC1, EML3, MLH1, TXN, CCDC12, ZCCHC8, RIF1, UBAP2, CD59, CD2BP2, CSTF2, IMP4, NCOR2, BAZ1B, COL4A2, RAB1B, NCAPD3, PPIA, POLR2E, RPS14, PYROXD1, DDX55, SCCPDH, FAM114A2, AAR2, MFAP1, RRP8, TMEM63B, BLOC1S2, FKBP2, NDUFB6, RNF113A, PATL1, CAPG, OGFR, AAMP, NPM3, OCIAD1, CXADR, SLC35E1, RHOC, AP2S1, MRPL48, ANKRD28, RPL8, GCAT, RPS21, EPHA2, PCLAF, HINT1, TRIP11, YARS2, RPS19, C9orf78, VPS4B, NDRG1, EWSR1, TAB1, NDUFAB1, TMED2, NFKB1, IMPA2, SMARCC1, CUL1, COPG2, DFFA, QTRT1, WASHC2A, POLQ, PSMB2, EIF2B4, GUK1, LOC102724594, FSTL3, MTHFD2, DAD1, MYDGF, H2AC14, MRPL19, MTIF2, WDR11, RTN3, RPF1, ATG16L1, ANKZF1, H2BC26, SQSTM1, POLR2D, SLC12A6, ROCK1, MRPS25, AIFM2, LACTB2, VAT1, UBE2T, OGT, TFG, TBCB, TTC4, RPS17, SLC25A5, RBM26, PDCD4, TOPBP1

Column: 41419_2020_Article_2507.nxml--Gene_name
Caption: The proteomic profile of shCtrl and shIMPA**2**  Primary information and fold change of 8 DEPs involved in the MAPK pathwayHSPA1LTAB1RAP1ANFKB1EPHA2MAP2K3IL1RAPECSIT
Genes (8): RAP1A, IL1RAP, HSPA1L, NFKB1, TAB1, MAP2K3, EPHA2, ECSIT
